Paper: PMC8945680
Source: Rummagene, which extracts columns of genes from supplementary tables. Genes are given as human symbols even where the study used another organism, and not in the table's order.

Column: biology-11-00372.nxml--Stimulus
Caption: the atypical signaling pathway [16]. These are classified by their different activating mechanisms (see **Table 1**)  Stimuli and receptors triggering NF-κB activation [17,18,19]TLR4TNFR1IL-1RBAFFRCD40RANKLTβRTNFR2Fn14EGFRCK2
Genes (8): CD40LG EGF IL1B IRF6 TNF TNFSF11 TNFSF12 TNFSF13B

Column: biology-11-00372.nxml--Receptor
Genes (7): CD40 EGFR TLR4 TNFRSF11A TNFRSF13C TNFRSF1A TNFRSF1B
